Source: Rummagene, which extracts columns of genes from supplementary tables. Genes are given as human symbols even where the study used another organism, and not in the table's order.

Genes (17): SMURF1 RNF40 TRAF6 SMURF2 KITLG WWP2 TRIM38 TRIM33 LNX2 RNF185 WWP1 RNF111 TRAF4 TRIM21 RNF146 TRIM16 STUB1
Column: SCI2022-6948367.nxml--Name
Caption: affects the generation and differentiation of osteoblasts, while Cbl-b inhibits IGF-I-regulated osteogenic differentiation [12] (**Table 1**)  E3 ubiquitin ligases and bone metabolismSMURF1SMURF2Nedd4-1Nedd4-2WWP1WWP2ItchAPC/CCDH1APC/CCDC20TRAF4TRAF6TRIM21TRIM33TRIM38RNF40RNF146RNF185Mdm2Cbl-b and c-CblLNX2ArkadiaTRIM16SCFSkp2FBL12CHIPParkin

Paper: PMC9532118
